Paper: PMC6318763
Source: Rummagene, which extracts columns of genes from supplementary tables. Genes are given as human symbols even where the study used another organism, and not in the table's order.

Column: supp_mcs.a003194_Supplemental_Table_1.xlsx-Case_1_subs_indel-GENE
Caption: Supplemental Material
Genes (9): SETD1B, SLC9C1, SHE, NF2, SYNM, AHNAK2, FSD2, KRT7, SLC6A20

Column: supp_mcs.a003194_Supplemental_Table_1.xlsx-Case_1_rearrangements-gene1
Caption: Supplemental Material
Genes (6): MUCL3, DOC2B, ZNF888, CDH4, PTPRM, CSNK1G3

Column: supp_mcs.a003194_Supplemental_Table_1.xlsx-Case_1_rearrangements-gene2
Caption: Supplemental Material
Genes (5): ZNF888, MUCL3, CDH4, MGA, DOC2B

Column: supp_mcs.a003194_Supplemental_Table_1.xlsx-Case_2_subs_indel-GENE
Caption: Supplemental Material
Genes (7): VPS39, LIPN, SLC18A3, PCDHB3, MAGEC3, CDK16, MDN1

Column: supp_mcs.a003194_Supplemental_Table_1.xlsx-Case_2_rearrangements-gene1
Caption: Supplemental Material
Genes (16): MAPKBP1, VPS39, SMYD3, NUTM1, F7, MGA, WWTR1, CWC25, PABPC1, MUC17, TANC1, YIPF1, CPNE4, EPHA3, MFF, METTL21A

Column: supp_mcs.a003194_Supplemental_Table_1.xlsx-Case_2_rearrangements-gene2
Caption: Supplemental Material
Genes (17): PABPC1, VPS39, MUC17, YIPF1, MFF, TANC1, SMYD3, METTL21A, MAPKBP1, EPHA3, TMEM87A, CPNE4, F7, LINGO1, MGA, WWTR1, CWC25
